Paper: PMC3935309
Source: Rummagene, which extracts columns of genes from supplementary tables. Genes are given as human symbols even where the study used another organism, and not in the table's order.

Column: bau009.nxml--Gene_symbol
Caption: tags, we confirmed the presence of 11 novel transcripts arising from six HSA21 genes (**Table 2**)  Novel transcripts identified by RNA-Seq analysisForward primerIFNAR2MCM3APNRIP1POFUT2SAMSN1DYRK1A
Genes (6): POFUT2, DYRK1A, IFNAR2, NRIP1, SAMSN1, MCM3AP
